Source: Rummagene, which extracts columns of genes from supplementary tables. Genes are given as human symbols even where the study used another organism, and not in the table's order.

Genes (8): AGTR1, APLNR, EGR1, JUN, JUNB, RHOB, TBX2, TWIST1
Column: 42523_2025_468_MOESM1_ESM.docx-1-Gene_names

Paper: PMC12492632
